Source: Rummagene, which extracts columns of genes from supplementary tables. Genes are given as human symbols even where the study used another organism, and not in the table's order.

Genes (856): MYH9, PWP1, TOR1AIP1, PCMT1, DCAF7, NUP62, ATP5F1B, RPP25L, ACTN4, SF3A3, TOP2B, RBMX2, SREK1IP1, GIPC1, GAR1, HNRNPF, SYTL2, AMOT, MYL6B, POLR2E, GAPDH, JUP, TUFM, USP36, NOL10, FIP1L1, MRPS11, CDCA2, YWHAZ, DDX47, UQCRQ, NDUFA8, CWF19L2, NSUN4, UTP14A, GTPBP4, RPSA, WDR83, NOP16, TUBB8, POTEE, DUSP11, GPBP1, SPON1, DDX10, RCL1, MRPS15, PRDM10, DIMT1, RPS28, PRPF31, INO80C, GNB2, SEPTIN4, NUP85, TMEM160, DCD, PELP1, WDR77, CKMT1A, MT-CO2, ZSWIM4, GNG12, ARPC4, XRCC6, PIP4K2A, RPS23, KPNA6, RUVBL1, NAT10, MYL6, HACD3, DDX28, SURF6, ARL6IP4, CRIP2, ZCCHC17, MRPL37, CT45A10, MRPL16, NFX1, UQCC5, ATP1A1, RRP15, LAS1L, DDX55, HOXB9, RPS29, PPIH, FERRY3, CALCR, NOB1, RRS1, EIF5A, RPL29, TSR1, LIMA1, YTHDC1, SMNDC1, RPL26, DNAI7, PPIG, GPATCH2, ACTR8, EFHD1, RPS3A, RPL11, SMARCD2, RBX1, LRCH2, H1-2, NOP53, PIP5K1A, SULF1, SNRPG, LDHB, CD72, WDR18, BICRA, FXR1, RRP1, TRA2A, H4C1, ILF2, CHCHD3, DDX54, MPG, VDAC2, MPHOSPH10, DUSP6, SURF4, HSPD1, WDR12, CAPZA2, PPP1R9A, RPL22L1, RPP38, NOM1, CYC1, DSP, PPAN, THRAP3, SNU13, RSL24D1, USP42, HNRNPC, SMARCA5, CEBPZ, MEPCE, RPL10, SLC25A4, ZNF512, MCPH1, PSMD1, COX6C, RPLP1, ATP2A2, SRPRB, PPFIA2, HSPA6, HSPA1B, SPIN1, SNRNP40, SINHCAF, RAB1B, TJP1, PALS1, HSPA5, GRWD1, CBX6, UQCR10, SLX9, KPNA4, RING1, RPL7A, PATZ1, RPL36AL, UTP3, RFC4, TMEM43, EPB41L5, INO80E, ATP5F1A, MYO1B, PRKDC, WDR33, H2BC26, DNAJA2, ZNF711, NAA40, IMP4, RPL21, YWHAE, FUS, SCD, PNN, SLC25A6, TMA16, CEP290, PHC2, MRPL15, TAF3, HNRNPL, ABT1, PPP1CB, RBM39, SUCO, HNRNPM, RPL12, LTV1, HSP90AA1, ESS2, RPL34, PRPF40A, EPB41L3, LSG1, AATF, RRP7A, CBX4, BUD13, NAF1, ARPC1B, SIPA1L3, PRPF19, CENPE, RRP36, KRT6B, ZBTB24, BRD9, SULF2, ACTL6A, TUBB2B, SF3B3, SF3B2, ZNF483, DNAJC9, FAU, H2BC13, RPL23, RIOK2, SLU7, RYR3, ZNHIT3, SART1, MYO1C, NUFIP2, TAF4, BCL7A, PATJ, TAF6, TUBB4A, PCBP1, RPS8, DDX1, MYCBP, SNRPN, REXO4, PRDX1, LMNB1, DDX5, ARPC3, EPB41, MRPS25, CTTN, CAB39, SLC3A2, RBM14, RBBP4, FMNL2, RPL19, CPSF4, HOXA5, ACTG1, GJA1, DDX27, NOL7, POP7, CIRSR, SLC25A11, ZC3H18, NEFM, MAGOH, RPS7, MAP7, ACAT1, BRD2, GNAI2, PABPC1, RRP1B, CWC25, XAB2, ACTR3, NHP2, GNL3L, SNRNP200, ARF4, THUMPD3, LARP4, BRD7, CBX3, CENPC, PCBP2, SFXN1, EPRS1, RNF40, TPI1, SNRPF, MTREX, PES1, PRR3, SDF2L1, RTCB, EIF3D, BCLAF1, RPL27A, BANF1, RPL36, HSPA8, SLC25A13, SMARCB1, ZNF282, IGF2BP3, CGN, TRA2B, FLNB, TCOF1, CPSF3, STEEP1, KNOP1, HNRNPAB, RRP12, RPS6, ISY1, RANGAP1, PLAAT3, H2AX, TAF2, STARD3, AGK, IGF2BP1, POP1, TMOD3, NOC3L, MATR3, PPIL1, DYNLRB1, GNAI3, SAP30BP, SMARCD1, SGO1, TUSC1, ZNF285, CCDC8, CDC40, KPNA2, CRNKL1, RPS12, RPS5, PPP1CC, HOXB6, NGDN, SEPTIN8, ENO1, COIL, PPIL3, SAP18, RPL18, ACTR5, RBM3, TAF9B, MRPS14, RPL27, RAI14, TRMT10C, ALDH18A1, SSR4, YY1, FHL1, RPL17, SFPQ, U2AF2, MTSS2, SPICE1, YWHAG, CPSF2, C1QBP, CIAO2B, SNRPD1, OLA1, KRT18, NONO, PRMT5, NACA, CTCF, DDX24, CALU, FTSJ3, U2AF1, PHGDH, PHC3, PPP1R9B, HNRNPU, RPS15, MRPL9, MPRIP, CCDC59, XPO5, PBRM1, EWSR1, AKAIN1, CCDC137, HSPE1, SNW1, TFG, RSBN1L, JPH1, SLC25A1, RALY, KPNA3, RPS14, MAT2A, RNPS1, ACTN1, ARID2, ZNF268, TSLIG3A, PPP1R13B, MYO6, FRG1, RPL22, RPS9, SS18, PPIE, YBX3, TAF15, MAGED2, RAB5A, DBN1, CPSF1, DSG2, RUVBL2, UTP18, RIOK1, LDHA, NSA2, RPP40, LRCH1, AQR, LSM12, SDCBP, RPL10A, TMOD1, TXN, CLK2, NIFK, ATP5MK, CASC3, PRDX3, SCO2, RPS15A, C1orf35, RPS21, SNRPE, NPHP1, XPO1, INO80B, SON, NFKBIL1, HNRNPA2B1, SPTBN1, FMNL3, FAM199X, MRPL21, CCDC86, SF3B1, TBP, RPL8, LBR, NOP14, VDAC1, SERBP1, SYF2, CAAP1, FBL, RCN2, SRSF1, BOLA2, RPS26, RBBP6, JUN, RPLP0, FTSJ1, SEPTIN7, ACTBL2, CHCHD4, SNRPD2, MAP7D1, MRPL41, PPP2R2A, CBX8, COQ8A, POLRMT, RAE1, EBNA1BP2, PRP4K, RBM8A, HDAC1, FAM133B, RFC3, STRAP, TAF12, OBSL1, MRPL48, TAF1D, SLC25A5, HSP90AB1, PINX1, NUSAP1, SMARCC2, RPS16, DNTTIP2, TFAM, DHX9, RPF1, ARPC2, CENATAC, SMARCC1, RPL13, MRPL4, SLTM, DDX17, TAF5, ZCCHC10, MRPL47, TRIM21, MRPS26, SCML1, TUBB, NFRKB, SLIT2, RPS19, PSMA5, NUP43, BBX, BICRAL, ACTB, PLRG1, TSPYL1, ZNHIT6, PPP2CA, SPTBN2, AIF1L, MYO5A, HNRNPA0, MEAF6, MRPL50, RPS17, RPL28, SVIL, TAF4B, SHROOM3, TAF7, HNRNPUL1, CWC15, PABPC4, ARF3, PRPF3, RPL23A, UQCRC2, RPS19BP1, CCL28, EIF6, SRSF9, ATAD3A, UQCRH, DYNLL1, NVL, DHX15, CALM3, RBBP5, BUD31, ESF1, ELOB, MRPS12, TECR, MRPS34, FAM204A, P4HB, RPP30, RPL4, UTP23, EPB41L4B, MYO1D, MRPL28, ACTA1, MRPS7, SRP9, MRPL43, ZNF638, RPN1, CAPZB, PPIA, FASN, SLC25A3, RPL3, SYNE2, ANXA2, IMP3, PSMA4, NES, RPS24, ARPC1A, BCAS2, LSP1, RACK1, RPL32, RPL37A, RPL31, SIPA1L1, NOC4L, RPL18A, CDK11B, CHTOP, DDX18, RBMXL1, RPLP2, GPATCH1, ARPC5, ZBTB9, NTPCR, RPS18, TOMM22, RBFA, TUBA1B, DDX31, PABPN1, CUL7, MRPS17, DPM1, CACTIN, KRI1, MRPL23, GPATCH4, SAFB, ZXDC, SSBP1, EEF1B2, LHPP, SRRM2, MYH10, MRPS16, ZNF506, CCDC12, C8orf33, SRSF3, CXXC1, HNRNPD, ZNF444, ZSCAN12, PLEC, SF3B6, PLEKHO1, HNRNPA1, SDAD1, ZC3H14, TAF10, MND1, SLF1, PRSS3, CPT2, SNRPB2, TUBB4B, DPY30, CDC5L, G3BP2, LYAR, NCBP2AS2, SYNCRIP, ZFX, MRPL44, EMD, SMARCA4, NUFIP1, TUBA1C, SF3A1, ZIC2, TAF13, HSPA9, EEF1G, RPL35, CAPZA1, RPL9, GNL3, STAU1, MRPS21, EEF2, GATA6, NKAPD1, ARPC5L, ATP5F1C, RPL5, RCN1, NOP58, SKP1, SPOUT1, DDX41, UCHL5, ATP5MF-PTCD1, LMNA, CSNK2B, TMED9, C11orf98, CCT3, POLR2H, RPS20, IMMT, RPL13A, TAF8, AIFM1, PHB1, FBLL1, HUWE1, DDX3X, PGRMC1, BCLAF3, SQSTM1, WDR5, SRPK2, TIMM8A, NDUFS3, GNL2, RSBN1, RPS11, MRPL46, IPO7, RBBP7, GOSR2, GTF2B, EIF4A3, HNRNPH1, ERH, RPS10, PRPF8, TUBA1A, SF3B4, NOP56, WDR6, VIM, DHX37, HNRNPH2, MRPS22, RPL24, NPM1, GLYR1, MYH14, ZNF628, MYL12A, MYL1, TRMT112, RPL30, TRIM28, BMI1, UBAP2L, PRPF4, PGAM5, COXFA4, EFTUD2, LMNB2, RNF2, LLPH, ATP5PO, ACTR2, KCNIP3, C1orf174, ILF3, DNAJA1, TAF11, DDB1, TIMM13, TP53, TAF1, YBX1, RBM22, NAP1L1, YME1L1, NAP1L4, RFC2, SSR1, KPNB1, DOCK7, FMR1, NUCLEOLIN, MRPS6, SNRPD3, PPIB, DHX35, PTBP1, RPS4X, ATXN2L, RPS27A, MRPL12, PPP2R1A, SPTAN1, SUMO4, DYNLL2, RPS27, NOC2L, BCL7C, CEP78, NKTR, RTRAF, IRS4, SMOC1, SRPK1, KAT7, RPL38, FYRD1, BAG2, BYSL, HNRNPA3, KHDRBS1, ELOC, NDUFS2, GPALPP1, RPS13, DNAJA3, ALYREF, DHX33, RBM25, PARP1, ASF1A, SRRM1, EIF1AX, BMS1, TUBB2A, NKAP, SF3B5, MRPL3, FBXW8, CLNS1A, RPS3, PPP1CA, STOML2, HNRNPK, FXR2, ZDHHC11B, TAF9, ZNF564, BOP1, LRRFIP2, TIMM50, RPS2, FDPS, RPS25, DNAJB6, MRPL22
Column: 42003_2024_7067_MOESM3_ESM.xls-MS_IP-Flag-vector_N-Gene

Genes (853): RAB5A, NOC4L, CD72, BCL7C, FMR1, LARP4, TMEM43, ACTR3, PSME3, ASF1A, TAF7, TAF6, THUMPD3, SLC25A4, RIOK2, ARL6IP4, BCL7A, CTCF, PHB1, ZNF638, SYNE2, ZNF628, DDX55, DDX1, WDR83, TSLIG3A, SNRNP40, RIOK1, NUP43, ZDHHC11B, MRPS12, MRPS21, MRPS34, SQSTM1, MYO1B, EEF2, C11orf98, EPB41L4B, DNAJA1, CDC5L, ATP5F1C, DYNLRB1, ZNF250, RTRAF, CDK11B, TUBB8, NVL, C1orf35, CTTN, WDR12, HSPA9, TOR1AIP1, RBM25, LBR, GJA1, ANXA2, SCD, SRRM2, DDX54, DDX3X, MYO5A, SMARCB1, DCD, RFC3, PATZ1, TOMM22, H2BC26, CKMT1A, HSPD1, HNRNPD, ATP5MF-PTCD1, PPP2R2A, FMNL2, RPS4X, MRPL48, LMNB1, ELOC, FMNL3, TRMT10C, INO80B, RPL35, CXXC1, ACTG1, SRP9, LHPP, BMI1, PNN, SS18, SIPA1L1, GPALPP1, ZNF564, FIP1L1, RPL36AL, GNB2, PPIB, MYL1, MYO1C, CUL7, DDB1, RNPS1, FUS, PFDN2, RPS17, RAE1, SCO2, MT-CO2, DYNLL2, UTP3, SLC25A1, PABPN1, CDC40, HUWE1, EIF4A3, RPS16, BCLAF1, LRCH2, PFDN6, LSG1, RPL10, RPL18, ARPC1B, DSC1, ACTB, MAT2A, RPL27, TRA2A, SLIT2, RBBP4, IMP4, UEVLD, KPNA2, CWC25, TUBB4B, FXR2, RRP1, GNAI3, HDAC1, CCT3, MRPS14, JPH1, EWSR1, CCDC8, CPSF1, MAP7, TCOF1, NCBP2AS2, P4HB, YWHAZ, SMC1A, PIP4K2A, BICRAL, YWHAE, GPATCH1, MRPL21, NSUN4, MRPL16, UQCRC2, SDAD1, UCHL5, FRG1, ARPC5, NOL7, ACTR8, PCBP2, SMARCD1, NEFM, SSR1, CWC15, HSP90AA1, CPSF3, ALDH18A1, DCAF7, PIP5K1A, MND1, MRPL23, SART1, STRAP, SNRPD2, NDUFA8, PRPF8, RRS1, BICRA, CDCA2, BAG2, TAF4B, TIMM8A, RPS23, GTPBP4, PPP1CC, SRRM1, NKTR, UQCRQ, PHC3, RCN2, SRSF9, RPL4, MYH10, CYC1, AATF, PRKDC, SLF1, TRA2B, LIMA1, FAF2, NUP88, ARPC1A, DYNLL1, NACA, DNAJA2, RPL8, RNF2, UQCC5, UTP23, RAI14, GNL3L, CPSF2, HSPE1, RPS2, BOP1, ARF3, TAF9, SRSF1, NOC3L, SLU7, RPP38, TUBB2B, HSPA5, SLC25A6, CHCHD3, WDR6, SYNCRIP, KAT7, KPNA3, NAP1L1, PSMA4, PPP1R9B, NOP14, CASC3, ACTL6A, JUP, MYH9, ZNHIT6, PLEKHO1, OLA1, RPL18A, HSD17B12, GRWD1, SNRPE, SAP18, AIF1L, INO80E, NAT10, RPS10, PGRMC1, LDHA, RPL24, TAF2, GAR1, AIFM1, PPIG, LDHB, SEPTIN7, NUP85, ELOB, CAPZB, SPTAN1, TSR1, RPS14, ILF2, RPS29, PRMT5, DPY30, RPF1, RPS8, ZNF711, RBFA, RPS19, RPLP2, CBX8, PSMD1, TMEM160, ZBTB24, MRPL3, HNRNPUL1, HNRNPAB, RPL36, DDX41, SEPTIN4, FAM199X, FBXO3, TUBA1C, RPS15, PSMA5, RNF5, PINX1, SF3B4, MRPL43, BBX, MAGOH, TPI1, IPO7, LTV1, LMNA, CAPZA1, SLC25A11, MTREX, MPG, ZIC2, ZXDC, TUFM, RBBP6, EFHD1, DDX18, ATP5MK, SULF2, RBM22, SMARCA5, CIRSR, CENPC, LSP1, VDAC1, BRD9, BANF1, MRPL44, ACTR2, RPL27A, CHTOP, PPAN, AGK, PPIH, HNRNPA0, DSG2, GAPDH, STEEP1, TAF12, SON, ZCCHC17, PRPF19, DPM1, EEF1G, C19orf47, MYL12A, TXN, RTCB, IMMT, PLEC, OBSL1, ZC3H14, SNRPD1, EFTUD2, SNRPB2, FASN, SCML1, DOCK7, RPP25L, RPS19BP1, ESS2, LMNB2, MRPS25, RFC2, TUBB4A, DSP, UTP18, MRPS22, RPS27A, MRPS16, ACTR5, GNL2, RPL3, HNRNPA3, SUCO, RPL29, RPS12, TSPYL1, RPS25, DHX33, ENO1, KCNIP3, POLR2E, TAF10, PPIE, TAF13, LSM12, RPL7A, SPOUT1, SAFB, MRPS17, EBNA1BP2, PALS1, BUD31, GNAI2, PGAM5, SRSF3, PPIA, C1orf174, C1QBP, SF3B3, SNRPN, VDAC2, GLYR1, BCAS2, EPB41L5, AKAIN1, SRPK1, SYTL2, H2AX, ATP5PO, RPP40, SEPTIN8, TMED9, MPRIP, SNRPG, RPS7, HNRNPF, H2BC13, TAF4, GNL3, NFRKB, CALCR, SNRNP70, RSBN1, ZNF512, C8orf33, DHX37, RPS15A, LLPH, RPL30, SNW1, ZSCAN12, CGN, TAF11, RPS11, GOSR2, MRPL50, RPL37A, XPO1, WDR5, SMNDC1, WDR18, ZC3H18, HNRNPH2, SURF6, YY1, PRP4K, ZSWIM4, FBXW8, SLC3A2, GPATCH2, COXFA4, RRP12, SNRPD3, SRPK2, DIMT1, ERH, ATXN2L, SF3B5, WDR77, MRPL15, BUD13, DHX9, DSG1, RPL19, BMS1, CHCHD4, POLR2H, GTF2B, SLC25A5, ACTA1, DDX17, NUCLEOLIN, MCPH1, PPP2CA, MPHOSPH10, ALYREF, RPL28, RBMXL1, RALY, MAP7D1, RPS6, AMOT, HSPA8, EMD, PLRG1, FAU, TUSC1, RCL1, CENPE, ZNF444, HNRNPL, SERBP1, MEPCE, MAGED1, KPNA6, PLAAT3, DDX5, HOXA5, TOP2B, ATP5F1A, SSBP1, HNRNPH1, CFL1, FAM133B, NPM1, PCBP1, MYO1D, BRD2, PPP2R1A, FHL1, YTHDC1, SDF2L1, RPL12, RCN1, CACTIN, RANGAP1, ATP2A2, TMOD1, TAF5, TBP, NDUFS3, BOLA2, YBX3, PARP1, CT45A10, SRPRB, TMOD3, RBM39, TAF1, CPT2, TFG, ISY1, DNAI7, SKP1, DDX10, MTSS2, SPON1, MYH14, PRPF40A, RBBP5, RPN2, RBM14, PPIL1, POLRMT, PATJ, GPATCH4, RPLP0, HNRNPU, MRPS11, PWP1, RPN1, CENATAC, ILF3, MRPL37, RPSA, ATP5F1B, SPTBN1, PRDM10, ESF1, MYCBP, CAPZA2, ACTN1, RPL9, HNRNPK, ARPC3, NTPCR, RPL5, CEBPZ, MYL6B, CSTA, ATP1A1, ARF4, JUN, KPNB1, RPL13, TAF8, KRT18, CPSF4, NHP2, DDX24, TAF9B, FBL, TRMT112, ZCCHC10, GOLGA6L22, SPIN1, SMOC1, DDX31, CASP14, CCT5, REXO4, RPL22, POTEE, IRS4, USP42, SNU13, RPL13A, RPL23A, ACTN4, UBAP2L, SPICE1, NUP62, XRCC6, RPL22L1, FTSJ1, ABT1, SF3A1, DNTTIP2, SNRNP200, RPL23, ARPC2, FERRY3, NAA40, HACD3, NES, DHX35, ZBTB9, NFX1, TRIM28, ARPC4, SHROOM3, PCMT1, MEAF6, COX6C, COIL, RPL26, TFAM, KRI1, SIPA1L3, RING1, PELP1, RACK1, PTBP1, FXR1, TUBA1B, NOL10, AQR, YBX1, XAB2, NKAPD1, HOXB9, MAGED2, HOXB6, RYR3, CSNK2B, NOM1, RRP36, PPP1CB, MATR3, U2AF1, YME1L1, MRPL22, PRSS3, EIF1AX, EIF6, ZNHIT3, RPS28, TMA16, POP1, STOML2, LYAR, PBRM1, FDPS, RPL17, RPL38, SLC25A3, CALU, H1-2, MRPL9, KPNA4, SAP30BP, G3BP2, MRPS6, RSBN1L, TAF3, CWF19L2, CRIP2, RPS13, RPL11, STAU1, PES1, YWHAG, RPL32, STARD3, SSR4, NGDN, RPP30, ARPC5L, CCDC59, NOB1, MRPL47, DNAJA3, CSE1L, MRPS26, ZNF506, NUFIP1, MRPL41, FYRD1, EEF1B2, PRPF4, SLX9, LYZ, DBN1, NSA2, CCDC86, NAP1L4, RBM3, DUSP11, DDX27, RBBP7, TECR, SF3A3, MYO6, NIFK, ARID2, RUVBL1, H4C1, SMARCA4, LTF, POP7, CRNKL1, PRDX1, RPS3, TJP1, SF3B2, CLNS1A, SFXN1, TUBB2A, DDX28, EPB41, DNAJC9, RPL21, EPB41L3, HNRNPM, PRDX3, INO80C, RPS5, PPP1CA, UQCR10, UQCRH, CIAO2B, CEP78, DNAJB6, SMARCD2, THRAP3, SREK1IP1, PITRM1, SVIL, RPS26, PFDN5, RPS24, SMARCC1, SPTBN2, DUSP6, RRP1B, RPS3A, RUVBL2, CEP290, MRPL4, SUMO4, HSP90AB1, IMP3, HNRNPA1, RPL10A, USP36, IGF2BP3, PPP1R13B, TUBB, CBX3, RBX1, PPFIA2, RRP7A, RFC4, TAF15, PPP1R9A, RPL34, PRPF3, TIMM50, SGO1, ACAT1, RPS21, ZNF483, GPBP1, RPS27, PPIL3, ANKRD7, MRPL46, RPLP1, VIM, NOC2L, PABPC1, WDR33, VCP, IGF2BP1, NOP56, BRD7, MARCKSL1, HNRNPA2B1, GNG12, SF3B1, MRPS15, MYL6, GATA6, NOP53, RPS20, RSL24D1, NUFIP2, NONO, CBX4, TIMM13, RRP15, ZNF282, MRPL28, MRPS7, NOP16, SYF2, SNRPF, KNOP1, CALM3, NOP58, CCDC137, SLTM, SMARCC2, HNRNPC, BCLAF3, HSPA1B, NUSAP1, FBLL1, HSPA6, RBM8A, CBX6, NKAP, RPL31, KHDRBS1, PHC2, ACTBL2, SLC25A13, U2AF2, FTSJ3, RPS18, EIF3D, SFPQ, DHX15, ZFX, RNF40, UTP14A, NPHP1, CAB39, PABPC4, KRT6B, RPS9, PHGDH, TUBA1A, BYSL, ATAD3A
Column: 42003_2024_7067_MOESM3_ESM.xls-MS_IP-Flag-FDPS_F-Gene

Genes (865): YWHAG, CACTIN, ACTR8, ZDHHC11B, HOXA5, RPN1, KPNA4, MATR3, STOML2, TUBA1A, AATF, CPSF3, RPL28, UQCC5, RPL22, THRAP3, PPP1CA, NAT10, PPP2R2A, TUBA1B, DSP, SYF2, CGN, NUP43, SF3B2, VIM, MRPS26, SRSF9, KHDRBS1, TUBB, H2BC13, ATAD3A, RPP40, CCDC86, FDPS, RNF40, MAP7, TIMM8A, CSNK2B, LMNA, TMEM160, KRT6B, POTEE, SFXN1, DHX9, PABPC4, CKMT1A, MAT2A, SF3B6, GTF2B, IGF2BP3, RPS4X, RSBN1, PRPF19, RPL27, BCLAF1, FAM199X, TAF4B, SNRPD3, ATP5F1C, RER1, PCBP1, ZNF444, HSPA6, ACTN1, RPL31, RCN2, CBX4, PARP1, CIRSR, MRPS12, SURF6, BOP1, INO80E, TAF4, MYH10, RALY, HOXB9, PPP1CB, NOP14, DNTTIP2, GNG12, MYO5A, GIPC1, DDX3X, HNRNPAB, MRPL15, STAU1, NDUFS3, RPF1, PPIG, TMOD1, SERBP1, H2BC26, ALDH18A1, TPI1, CCDC137, GAR1, RPL24, UQCRC2, HOXB6, PHC3, RPP25L, PFDN5, LSP1, SLF1, RPL19, FAF2, AMOT, PLEKHO1, MT-CO2, NOL10, TUBB4A, POP7, DSG1, MYCBP, RAI14, MPHOSPH10, ACTN4, SMNDC1, C19orf47, SNRPE, CPSF1, DNAJB6, SIPA1L3, RPS8, RANGAP1, ZXDC, PRR3, DDX47, SREK1IP1, TMED9, EFTUD2, HNRNPL, ANXA2, LIMA1, FBXW8, TAF9, PPAN, CDC40, KRT18, DHX15, LDHA, PRDX3, POLR2H, GNAI3, DHX33, SNRPD2, PPP1R9A, COX6C, MYL12A, UQCRQ, SGO1, CTCF, GLYR1, SNRPD1, SRPK2, FIP1L1, RPL29, HNRNPUL1, JUP, NFRKB, POP1, CSTA, CENATAC, FMNL3, C1QBP, SCD, DDX54, HNRNPU, NDUFS2, ZNF711, CCT3, SNRPG, TIMM50, CALU, UTP23, RRS1, ACTR5, RAB1B, CASP14, CT45A10, NOP16, RPS17, TRIM28, PHB2, CHCHD4, RPP38, PCBP2, EEF2, TRA2A, MAP7D1, YBX1, UTP18, SAP18, SNW1, SF3A1, MRPL41, TSPYL1, CLK2, JPH1, MRPL12, CBX8, DDX55, LSM12, MRPS15, USP42, SCML1, PFDN2, DCD, SNRNP40, HNRNPA1, LLPH, GATA6, RSL24D1, BCL7C, SLTM, NFX1, NUP62, GTPBP4, PES1, EEF1G, SLC25A13, SAP30BP, TRA2B, SLC25A5, MPG, XPO1, CEBPZ, GPATCH2, TFG, CSE1L, RPS2, RPS27A, PRP4K, PPIA, NUFIP1, MRPS17, RUVBL2, CDC5L, CRIP2, ARL6IP4, RBM8A, TSLIG3A, SS18, SIPA1L1, YWHAZ, BICRA, WDR12, GNL2, RBM39, TCOF1, RPS10, RBM3, ZC3H18, RRP15, STEEP1, TIMM13, CRNKL1, CWC22, NSUN4, RFC2, BMI1, RTCB, PRPF40A, CHTOP, PATZ1, SLC25A1, LMNB2, SPTBN1, REXO4, RBBP4, MRPS21, RPL18, SNRPF, SLC16A1, SMARCB1, NOP53, RPS21, SON, RPS15, STRAP, CHCHD3, GJA1, DOCK7, MAGOH, RBBP7, TUBB4B, RPL38, ATP5F1A, YBX3, FMNL2, SAFB, SLC25A11, RPS6, NES, WDR5, PRPF31, MRPL46, RNF2, CCDC59, RACK1, LRRFIP2, BMS1, SYNE2, BBX, FHL1, VDAC2, ARPC4, RIOK2, EIF3D, TAF13, RPL36AL, ARPC5L, INO80B, CALM3, VCP, HNRNPM, PHGDH, RPL34, DIMT1, RPS9, LRCH2, MRPL28, RAB5A, OBSL1, TRMT112, PNP, DYNLL2, IPO9, TAF1, FAM204A, LYZ, SMOC1, TAF8, SFPQ, HSPA9, ILF3, COXFA4, RPS19, RPL35, PRKDC, TUBA1C, BRD7, SEPTIN4, CXXC1, ZNF512, SSBP1, DDX18, NOL7, ALYREF, ZBTB9, UTP3, KCNIP3, EMD, UCHL5, SPTBN2, NVL, U2AF1, HSPE1, DDX41, HNRNPD, TBP, SLC25A3, PRPF4, NUSAP1, FTSJ3, EPB41, ESF1, LSG1, MYO1D, PABPN1, HACD3, CWF19L2, TPR, RPL10, FASN, BOLA2, NOC4L, AGK, DHX37, RUVBL1, ZNHIT6, LBR, DCAF7, ARID2, RPL13A, HSPD1, PGAM5, XPO5, KAT7, TUBB2A, TAF3, MRPL16, RPS11, CAB39, NKTR, KRI1, TXN, SDF2L1, CDK11B, TUBB8, PRDX1, RCN1, RRP1B, NOC3L, UTP14A, G3BP2, NACA, WDR18, ELOC, HDAC1, NKAP, INO80C, ACTR3, NUP88, RPL22L1, RBM22, BCAS2, TRIM21, PRPF8, HSPA5, ZBTB24, ARPC1B, RPL4, MRPS22, DPM1, BRD2, NFKBIL1, YTHDC1, RPS25, SULF2, SLC25A4, RBM14, TAF11, FRG1, MRPS34, EPB41L3, CLNS1A, FAM133B, SPOUT1, YME1L1, NAF1, RPL13, LYAR, RPL9, ISY1, ZNHIT3, SCO2, UQCR10, TAF9B, SUB1, KPNB1, LMNB1, DDX31, RFC5, PHC2, RPL3, GPATCH1, NAA40, SPON1, RBMXL1, ZCCHC17, UBAP2L, RRP7A, RFC4, SRP9, OLA1, ANKK1, DNAJA2, ZNF483, LDHB, FTSJ1, SPTAN1, RPL18A, DHX35, RPS29, RRP12, ATP1A1, CENPC, HNRNPA0, RPL27A, ACTL6A, PRSS3, PCMT1, MYL1, PARS2, PNN, COIL, ZSWIM4, SF3B4, HSP90AA1, LAS1L, PHB1, MRPL22, MYO1B, SPICE1, RPL23, CAPZA1, RPLP2, RPL37A, FYRD1, RPLP0, RBFA, PPIL3, KPNA2, TAF10, ZNF282, PLRG1, HNRNPH2, BANF1, TGM3, SLX9, CAT, ARPC1A, RPS12, MRPL47, SMARCC1, RPS19BP1, MRPS25, PRDM10, TAF12, RPL23A, BYSL, ACTG1, PRMT5, RIOK1, IRS4, RPS27, RPS3A, TAF7, PSME3, LTV1, SRSF1, DBN1, SRRM2, SNRNP200, PSMA4, SART1, ATP2A2, ZSCAN12, C1orf174, ZNF638, SF3B3, TECR, CUL7, AIFM1, RBBP5, ACTA1, RPS26, PRPF3, MRPL48, CIAO2B, PIP5K1A, SVIL, RBBP6, DPY30, NGDN, SDCBP, DNAJA1, DDX1, ELOB, DDX5, KNOP1, GNL3, SCAMP3, NONO, MRPS14, NPM1, PPP2R1A, HNRNPF, FUS, TOMM22, ZFX, MRPL44, EBNA1BP2, DDX27, PWP1, SMARCC2, MAGED2, ARF3, HNRNPA2B1, U2AF2, CFL1, MRPS6, WDR6, RPL21, DNAJA3, H1-2, MYL6B, CAAP1, SDAD1, RPL11, MRPL21, BUD13, GPBP1, SNRPB2, RYR3, HNRNPH1, CBX6, RPS3, ILF2, EEF1B2, ARPC2, ZC3H14, NSA2, GNB2, NEFM, YY1, EIF5A, RPL8, RPS28, MRPL23, NUP85, AIF1L, EWSR1, TMOD3, RPSA, GNL3L, SMARCA4, POLR2E, SKP1, MRPL43, MYO6, AQR, SMARCD2, SMARCD1, SYNCRIP, IMP3, DDX10, PALS1, FXR2, DNAI7, TMA16, IGF2BP1, DDX24, CAPZB, USP36, CWC15, GRWD1, RPS15A, IMP4, BICRAL, GPALPP1, SURF4, RPS18, CASC3, RRP1, CAPZA2, NTPCR, MYO1C, LRCH1, C11orf98, SRPRB, ZNF628, CCDC8, RPL26, HSPA1B, GAPDH, RPP30, MPRIP, RPN2, RRP36, EFHD1, UQCRH, ZNF564, NDUFA8, DYNLRB1, H2AX, GPATCH4, KPNA6, RPS24, TIMM8B, NOC2L, TGM1, ATP5MF-PTCD1, TSR1, RPS7, EIF1AX, CCT5, BRD9, SLU7, P4HB, MAGED1, RSBN1L, SLC25A6, H4C1, ACTBL2, NUFIP2, RPL5, SHROOM3, WDR77, THUMPD3, RPL12, MARCKSL1, NOB1, MRPS11, BAG2, WDR83, MTSS2, DYNLL1, PPIE, SSR4, DDB1, RPL32, TAF2, RPL10A, PBRM1, NOP58, PPIL1, EIF6, IPO7, XPOT, SQLE, CYC1, ATP5F1B, SNRPN, TUBB2B, HSD17B12, CDCA2, TAF1D, NHP2, ASF1A, JUN, CPT2, RBX1, DDX17, ABT1, SNU13, FMR1, MEPCE, CLK1, SRSF3, EIF4A3, CEP78, SUCO, DSG2, PELP1, FBL, BUD31, NOP56, RPS13, RPS14, EPB41L4B, FBXO3, PINX1, ERH, RNF5, ZCCHC10, RING1, SUMO4, ARG1, RBM25, RAE1, ACAT1, DNAJC9, MRPL4, TUFM, DUSP11, PPP1R9B, MRPL9, PATJ, ZNF268, TFAM, TAF5, SLC3A2, SRRM1, C1orf35, FBLL1, ATP5PO, RPLP1, XRCC6, ENO1, ESS2, SNRNP70, RPS20, TJP1, RTRAF, CWC25, HNRNPK, TP53, HSP90AB1, FXR1, C8orf33, ATP5MK, SPIN1, ATXN2L, RPL30, GNAI2, NKAPD1, PSMA5, LARP4, MRPS7, PPIB, RPS23, SF3B5, ARPC5, VDAC1, DSC1, CTTN, EPB41L5, DDX28, MRPS16, SF3B1, MEAF6, NIFK, MYL6, RPL36, MYH9, NAP1L4, PLEC, MRPL37, CBX3, STARD3, MND1, CPSF4, XAB2, WDR33, NCBP2AS2, CPSF2, COQ8A, RNPS1, ACTB, PGRMC1, PTBP1, TAF6, NUCLEOLIN, RCL1, NOM1, MYH14, TMEM43, YWHAE, HSPA8, ARPC3, RFC3, PPP1CC, PPIH, MRPL50, ACTR2, SMARCA5, RPL17, SLIT2, POLRMT, SF3A3, RPS5, SQSTM1, NAP1L1, RPL7A, CCDC12, SSR1, KPNA3, IMMT, ZIC2, ARF4, MRPL3, TRMT10C, BCL7A, PPP2CA, RPS16, PABPC1, SRPK1, HNRNPC, SINHCAF, HNRNPA3, TAF15
Column: 42003_2024_7067_MOESM3_ESM.xls-FDPS-associated_protein_F_vs_N-Gene

Paper: PMC11550803
